Gene lists read by software from the paper's tables and supplementary files (Rummagene). Names were converted to human gene symbols, whatever the organism studied; row order is not kept.

Genes (11): DPP4, ENTPD1, CD34, CD27, CR1, CD28, CD36, CD33, PECAM1, TNFRSF8, ITGB1
Column: fmicb-09-01507.nxml--ID
Caption: to better understand the prevalence and identity of SRBs in the Irish dairy chain, **1**  SRB detected in the surveillance of raw milk and dairy productsCD1,2 & 6CD3-5 & 7-25CD26CD27CD28CD29CD30CD31CD32CD33CD34CD35CD36CD37, 38, 40 & 41CD39

Paper: PMC6041559
